Paper: PMC5815215
Gene lists read by software from the paper's tables and supplementary files (Rummagene). Names were converted to human gene symbols, whatever the organism studied; row order is not kept.

Column: 13567_2018_Article_514.nxml--Gene
Genes (7): TLR7, TLR2, TLR4, TLR8, TLR5, TLR3, TLR9
